Paper: PMC12643486
Source: Rummagene, which extracts columns of genes from supplementary tables. Genes are given as human symbols even where the study used another organism, and not in the table's order.

Column: jciinsight-10-193593-s040.pdf-16-Unnamed_0
Genes (8): BDNF, CXCL12, EGF, FGF2, HGF, IL6, TGFB1, TNF

Column: jciinsight-10-193593-s041.xlsx-Suppl_Figure_3B-Unnamed_0
Genes (7): FUT1, LCK, MATN1, MPP2, MPP3, MPP4, NT5C2
